Source: Rummagene, which extracts columns of genes from supplementary tables. Genes are given as human symbols even where the study used another organism, and not in the table's order.

Genes (7): FTO, GAPDH, IL6, CCL2, YTHDF2, CDKN2A, MMP2
Column: 43032_2024_Article_1632.nxml-Table_1-Gene_name

Paper: PMC11527923
